Source: Rummagene, which extracts columns of genes from supplementary tables. Genes are given as human symbols even where the study used another organism, and not in the table's order.

Genes (5): AIM2, EIF2AK2, NLRP3, TLR3, TLR9
Column: 12276_2023_Article_1121.nxml--mt-NA
Caption: mt-NAs by PRRs and the human diseases associated with mt-NAs are summarized in Table **1**  Summary of mt-NAs, their interacting receptors, and the associated human diseasesmtDNATLR9NLRP3AIM2mtRNATLR3PKR

Paper: PMC10766607
